Source: Rummagene, which extracts columns of genes from supplementary tables. Genes are given as human symbols even where the study used another organism, and not in the table's order.

Genes (11): TIPE3 CH25H PDK1 NDUFAF1 ARID3A TMEM129 PLEKHG4B SLAMF7 MAGI3 C1QTNF3 GLI2
Column: BMRI2020-1618527.nxml--Symbol
Caption: NDUFAF1, CH25H, TMEM129 were further selected as the optimal prognostic combination after LASSO analysis (**Table 2**)  The most optimal signature combinationFDRHsa-miR-506MAGI3SLAMF7GLI2PDK1ARID3APLEKHG4BHsa-miR-508TM4SF1-AS1TNFAIP8L3C1QTNF3NDUFAF1CH25HTMEM129

Paper: PMC7044477
